Paper: PMC2848878
Source: Rummagene, which extracts columns of genes from supplementary tables. Genes are given as human symbols even where the study used another organism, and not in the table's order.

Column: v1.xml-Table_1-Symbol
Genes (59): ADA, ADORA2A, ADRB2, AGER, APOL3, AQP9, B4GALT1, BCL3, BCL6, CCL18, CCL19, CCL2, CCL20, CCL3, CCL4, CCL7, CD163, CD274, CD40, CD55, CD59, CD80, CD83, CERT1, CFB, CHST2, CLEC4D, CLEC4E, CLU, CSF3, CXCL1, CXCL13, CXCL2, CXCL3, CXCL5, CYBB, DPP8, EBI3, EREG, ETS1, F3, FCER1G, FCGR1A, FCGR2A, FOXP1, FPR1, FPR2, FUS, HAMP, HDAC7, HRH1, IFNG, IL10, IL12B, IL1A, IL1B, IL1RAP, IL36G, NOP16

Column: v1.xml-Table_1-Symbol_1
Genes (56): CXCL8, IL1RN, IL2RA, IL2RG, IL4R, IL6, IL6ST, IL7R, IRAK2, ITCH, ITGAL, LAIR1, LCP2, LILRA1, LILRA2, LILRA3, LILRB1, LILRB2, LILRB3, LILRB4, MEFV, MGLL, MS4A1, NFE2L1, NLRP3, NR3C1, PAG1, POMP, POU2F2, PRELID1, PRG2, PRKCA, PTGS2, PTX3, RAC1, RELA, RIPK2, RNF19B, S100A12, S100A8, S100A9, SEMA3C, SLC11A1, SPN, TARP, TBK1, TGM2, TLR1, TLR4, TNF, TNFAIP1, TNFAIP6, TNFRSF9, TNFSF9, TREM1, VAV1
